Paper: PMC9212814
Gene lists read by software from the paper's tables and supplementary files (Rummagene). Names were converted to human gene symbols, whatever the organism studied; row order is not kept.

Column: main.nxml--Unnamed_0
Caption: evaluation. The last variant is the Rough-Z-DEMATEL technique, which is proposed in this paper. **Table 10**  Criteria weights and rankings obtained by the DEMATEL methodsF1F2F3F4F5F6F7F8
Genes (6): ATP5PF F2 F3 F5 F7 F8
